Paper: PMC9389544 (part 2 of 2)
Gene lists read by software from the paper's tables and supplementary files (Rummagene). Names were converted to human gene symbols, whatever the organism studied; row order is not kept.

Column: DataSheet_2.xlsx-Table_S7-Table_S7_Identification_of_1655_specific_molecules_for_mixed_subtype
Caption: Click here for additional data file
Genes (1586): SAC3D1, GHITM, VAMP3, MTX2, NUSAP1, MCM2, TFAM, DNAJA1, RRAS2, FOXN2, RBL2, KHDRBS1, PAPOLA, POLR1C, NFRKB, ASF1B, ENO1, EXT2, UAP1L1, PITPNM1, RFWD3, SRP68, TMPO, MCCC2, SELENON, NBN, NUDT5, GLA, GNL3, KIF2A, CAD, FMNL2, RHOA, ADPRS, DCAF12, ZMYM3, NIPSNAP1, GORASP2, NPM1, CGGBP1, PIK3AP1, TMEM201, GNPTAB, TMEM69, LIN7C, GMPS, EYA3, YARS1, TENT4A, GTSE1, DCAF16, OXSR1, UBE2L6, ABCA2, TARDBP, PRIM1, FOXA1, GLUD1, ZNF384, ARHGAP12, MELK, EP300, TCF3, PMPCA, GNB1, USP38, MYO1B, DARS2, CFAP20, NFE2L3, SNRNP40, QRICH1, MTHFD2, POMGNT1, CDK4, ABCE1, ODF2, HNRNPR, PTPN23, ALDH18A1, IPO7, SART3, FADS2, VDAC3, PPP5C, SFXN1, DAZAP1, TRIP13, RANGAP1, VAV2, KDSR, HOXB13, IST1, R3HDM1, SPTLC1, IFNGR1, CHST13, TPM3, CD46, TOP2A, CCNC, RPA2, BCLAF1, SLC38A2, DUSP12, ARHGEF19, KIF23, CCDC71, FOXJ1, SLC25A24, OSBPL8, ABCF1, SNX7, LILRB4, GART, DNAJC11, CPSF1, GTF2H3, PCGF5, ATIC, SMARCC2, BRD8, CDC42SE2, PHB1, SLC18B1, OSTC, TOMM70, CYBB, PLK1, SMC1A, INTS14, SRSF4, CDCA4, RNFT1, TIMCC, MCRS1, GMNN, CHTF8, SBK1, PUF60, LIN54, MRPL49, CCAR2, UBE2G1, USP14, ICMT, MCTS2, TFG, DAXX, E2F3, SFPQ, SMYD5, EZH2, GLG1, AAAS, CDC20, BID, RFC4, TRIP12, POLR2B, GTF2A1, SLC35F2, WAC, BCAT1, RPRD1B, RTCA, DLAT, NEK2, COPB1, CAPZA1, HSP90B1, WDR46, APOL6, PANX1, STAT2, EIF3A, ADSL, CYP51A1, TTLL12, MET, CSNK1G2, NOL11, PRC1, HNRNPA2B1, SPIN1, EFTUD2, NOL10, CNBP, RBMXL1, KPNA2, CDKN2AIP, MAD2L1, PCNP, LETM1, MEX3A, RNF40, NXF1, AJUBA, PSME3, NUDT19, LPGAT1, KIAA1191, ACAT1, DHX9, FTSJ3, RMI2, PYGL, POLR2C, HOXC11, RMND1, EIF2S1, TONSL, IFIT3, HNRNPF, APEX1, RARS1, CEP57, CP, PJA1, SLC25A40, RAF1, SFMBT1, PPP2R5C, NUP107, TIMM10B, RRM1, COPS4, SRRT, EMC2, TNFSF9, MAPKAPK3, PCID2, HNRNPH3, ARHGAP11A, SMC3, ANKRD52, ASPM, STMN1, SLC38A1, PUM2, PARP3, SLC30A9, MCM10, PGM2, C20orf96, PHF13, OSBP, MDC1, DDX54, HPSE, TXNRD1, GPBP1L1, SPCS3, WASHC4, RAN, MRPL37, RBBP4, SLC7A7, SINHCAF, PCSK9, MLX, NIPA2, PRPS1, DBN1, MIIP, RHPN1, NECAP1, SHLD2, SCAF11, UCHL1, KCTD20, XPO1, SLC7A5, E2F4, DPH2, CHCHD3, PAK1IP1, CDK5RAP3, KDF1, C1orf226, PLEKHG4, HMGN2, EIF2S3, ABHD10, SF3A3, PAGE1, ALYREF, SUZ12, MAD2L2, SOX12, NUP85, ZBTB5, ATG3, HGS, ACTL6A, RFC5, BMS1, RCN2, CSE1L, PSMD5, MCMBP, VCX, RTN3, KLHL17, PSME4, DDB1, UTP6, IFIH1, ORC1, NAB1, RBMX, AKIRIN2, GTF3C2, LEFTY1, PIMREG, SOCS6, XRN2, NOC3L, PSMD2, ZNF664, RBM22, KIF4A, SLC39A6, CDC73, RRM2, KNSTRN, CARM1, CNKSR1, MAT2A, HSPA9, RIPK1, TCP1, ING2, CCT4, SLC39A14, GIT1, POMK, WDR75, HNRNPDL, CALCOCO2, IL17RB, CENPA, TSG101, KDM1B, ZNF639, TXLNA, PPP2R2A, ARMC7, USP19, MIEF1, RBPJ, PSMD10, GSPT1, SP3, U2SURP, MTPN, DNAJA4, TMCO4, RNF4, FNBP1L, NAP1L1, CDC45, PIWIL1, TSN, FOXRED2, WRNIP1, LRRC42, SOS1, NUP210, GGH, IFIT5, SLC71A1, GEMIN5, HMGA1, NOA1, TP53BP2, CCT5, SALL4, RTKN, GTPBP4, TLX1, CEBPG, MSX1, PDIA6, GPN3, TPP2, LDHB, MMADHC, TNNT1, LRRC58, PTBP3, CUL2, MYB, IDE, ESPL1, SEPHS1, SETD5, CAND1, DAP3, KPNA3, SPINDOC, COPS3, YME1L1, YWHAE, TUBA1C, ADNP, CNOT6, FTSJ1, VSNL1, KANSL3, GRPEL1, TUG1, DHX8, ZWINT, TRIB2, KCTD9, PFKP, MXI1, SRSF7, YY1AP1, CYFIP1, SLC35A1, DCAF11, HNRNPC, FBRSL1, POLE3, RSPO4, PRDX3, NELFB, ATP6V1B2, TOMM34, PARP14, SUDS3, LARS1, ATAD2, CYRIB, DKC1, GPI, CEP72, SERBP1, SPATS2L, HOXC13, HDAC3, CENPU, KDM3B, SPTBN1, NR1H3, ANKRD40, ANXA4, PA2G4, MRS2, SLC3A2, SNX6, TRABD, TAF9, RAD51AP1, PTDSS1, MRPL30, NUDT21, KEAP1, SMC2, CASP6, TMEM184C, ANKRD27, PRR11, MEGF6, SLC27A2, CYP2B6, RAE1, SRSF2, CCNF, SMC4, CDC123, VTA1, EIF1AD, TMED5, PSMA5, SGPL1, PSPH, PIP5K1A, TOB2, SRPK2, ELOA, MAEA, UBA6, LARP4B, LYPLA1, TCF19, EIF4B, DEPDC1, TIAL1, PRAME, FOXM1, CLPX, PLEKHF1, GRSF1, CTBP2, DTYMK, NRAS, STAM, MTOR, NUB1, SEC24B, PLK4, ATG13, SCYL2, RCOR2, SLC29A2, SPC25, NOLC1, STK35, CNP, NONO, INCENP, PLOD1, PKP2, MFAP1, CEP85, CHAMP1, CHDH, MTHFD1L, CRKL, LMNB1, XPO5, SIKE1, SRRM1, BUB3, DGCR2, EBNA1BP2, SF3B1, KIF15, EAF1, NASP, SRSF1, BAG5, FBXO7, PLEKHB2, CDCA2, BPNT2, RTCB, MINPP1, WDR82, CCDC137, CCNB2, RSL1D1, MTA2, KDM4A, B4GALNT4, KLHL12, NOAZFP, DDX39B, ILF2, CKAP2L, CHRAC1, RBM48, PARPBP, CCDC43, HNRNPH1, ADSS2, PCCB, PPP1CC, UBA2, FANCG, TYMS, UHMK1, ISYNA1, XRCC5, POC1A, TNFRSF10B, ENTREP3, ACTG1, PNN, METTL9, FAT1, PUM1, ELP3, XPO6, SYNCRIP, USP48, GRPEL2, DHX30, TUBB, SMU1, AP1G1, MTIF2, TAF1D, BACH1, EIF3E, PSMC3, ADAR, RHBDD3, GLRX3, PMPCB, SAFB, PSPC1, PTGES2, CCDC86, OAS2, USO1, FEN1, TNPO1, VEZT, ADGRL1, ABT1, TKT, SHTN1, ZFR, RTL6, WAPL, DCUN1D5, MMP12, LRRC40, PAK2, PRDM4, GRTP1, CLUH, HMGXB3, CPSF7, ABI1, HMGB2, KDM1A, LONP1, RACGAP1, COASY, ABCF2, PARN, NARS1, ZNF367, SUV39H2, DDX50, WBP11, PNPT1, GDI2, ANKIB1, SEC23B, DCAF1, UBAC1, REXO4, TRIM25, TRA2B, ASNSD1, CMPK2, TNFRSF25, UBR7, EIF3I, ENO2, KIF20A, PDS5A, RNF138, TRIM27, LARS2, GBP4, CERS6, SNX10, MEST, TOR1A, RBM17, NRARP, CDC27, TGS1, UBP1, YTHDF2, TOP2B, G3BP2, USP10, CLNS1A, NOP2, AURKB, OPA1, WTAP, TACC3, ARPP19, LAG3, MSH2, IPO5, XPO7, PSRC1, HNRNPL, KIF2C, DENR, AAMP, VCX3B, PEX1, CKAP5, CPSF3, VPS54, SMARCB1, USP1, HSPD1, SPPL3, MCAT, TIMM17A, NCAPD3, SMPD4, POLA2, FUBP3, PHF5A, CCNT1, CTR9, ENTR1, GTF3C5, NIF3L1, PGAM1, EMC1, RCOR1, ZFP91, NDC1, GAPDH, IARS1, KIF20B, NUDCD1, PRPF8, SMARCA5, PPID, WDR6, PDCD2L, STAT1, ASPH, NFE2L1, ADAM10, DMAC2, HMGB3, SEMA4G, SNRPA, RIOK1, IRF1, PPT1, ABRAXAS2, AKAP1, NAT10, PFKFB3, FADS1, UBAC2, FAM91A1, MKRN2, NCBP1, SLBP, NAE1, CDCA8, NUP153, RNF19B, RNF2, USP39, NDC80, CIAPIN1, HNRNPA3, NOP14, UBE2Z, MAIP1, SMARCD2, ACP2, NAP1L4, RPS6KA1, UBA3, ANAPC7, TOMM22, CNNM4, ADNP2, PRKDC, PFAS, SLC43A3, ZNF770, PELI1, APEH, ZMYM4, HSPA8, GRHL2, THAP11, PREP, HJURP, SLC5A6, EPB41, PLD3, SFXN3, SF3B3, HP1BP3, BIRC5, B4GALT5, ATF2, PMAIP1, DBF4, PEX14, RARS2, CNOT7, AK2, TROAP, INTS11, BIRC2, MRPS27, POLR1E, PGRMC1, TMEM33, GUF1, C4orf46, ERO1A, YEATS2, MARS2, IWS1, PIGS, NUP205, PDXK, SNRPA1, TRUB1, CKS2, UBE2K, MRI1, SNCAIP, GNPDA1, RCC2, HAUS5, MCM3, TMEM203, GMCL1, GSKIP, TPX2, SMYD2, FOXK2, FUBP1, CXCL9, RIPK2, KDM5C, TMEM132A, GBP1, PDCD11, CXXC1, KLF3, MX1, SMG7, ADO, CBX1, SLC30A1, AMD1, SELENOI, BLMH, PSMD12, TRIM2, HAT1, EWSR1, MRPL9, WDR36, IMPDH2, PPRC1, MEN1, H2AZ1, PSMA1, AHSA1, PSMA4, PPIL2, WDR43, YWHAG, EML4, BRD2, LEMD3, RRP12, POMGNT2, PATZ1, UBE2T, RAD21, YTHDF3, PRPF38A, LRRC61, SUPV3L1, DNAJC8, RPAP3, GATAD1, STK25, CRIPT, USP18, ATXN2L, RITA1, TOP3A, PDCD10, GLE1, KIF11, NBR1, BLTP2, CEP55, PPM1G, SHMT2, DROSHA, ADGRG6, ZNF146, FAM117B, VBP1, PPP1R26, RRP1B, UBTF, CCDC51, DHX40, SLC30A6, SLC25A36, POLR3C, NOP56, POMC, MRPL10, CCDC68, SDHB, PSMD14, IQGAP3, ZW10, EXOSC2, MRPL44, PPAT, NUP155, RFC3, TGIF2, UTP18, LDHA, OLA1, PRPF19, NAA15, UCKL1, FANCI, SPEN, TGDS, TNFRSF10A, USF1, MMGT1, NSUN2, CCT3, NAA40, BAG4, RUNX3, AGFG1, NSMF, MTHFD1, GDE1, MKRN1, ZNF592, TWF1, SAR1A, CT45A1, TXLNG, M6PR, DEFB1, HOXC12, RALGDS, RINT1, CTPS1, EIF4A3, PAICS, MAT2B, BTG3, IREB2, WDR18, QSOX2, SIAE, POLR1B, PELP1, MKI67, CNOT1, NUP50, BTBD1, POLR2A, ZNF629, FANCL, DCTD, SPIN4, WDR3, ZNF207, MRPL13, EIF3D, SKA1, LGALSL, BAP1, POLR2D, CDK2, RAB36, NPM3, PTCD3, INTS7, TSEN54, CCNG2, ZC3HAV1L, SRP72, DTX3L, PGAM5, TRMT10C, MUL1, STT3B, PARP12, HSPA14, COLGALT1, HEATR1, SPAG5, HDHD5, ILF3, CHERP, CDV3, HNRNPK, ADPGK, SMARCAD1, IPO9, CENPE, GRB2, SF1, WDR77, RAB3IP, POGK, RUVBL1, QNG1, BCAS2, COA7, SLC11A2, HCFC1, CARMIL1, SCYL1, NCBP2, HAVCR2, ARHGEF16, ELAVL1, SLC39A9, CENPF, KYAT3, STIP1, KHDC4, CASP2, NAA50, IARS2, SF3B2, COIL, BUB1B, SNU13, ATXN7L3, DLG3, NCAPG, PCM1, BUD13, SNRNP200, RMND5A, RAD51, PES1, FARSB, TPD52L2, STT3A, CBFB, EIF3L, BCR, WDR45B, ISOC1, CDCP1, API5, PRPF40A, CLTC, DUSP6, PTER, DPF2, ARHGAP39, AAGAB, DDX42, ERAL1, STIL, PRKRA, SLC71A2, SUMO3, TPI1, POLRMT, TBL1XR1, TNKS2, AGPAT5, PPIL4, GCN1, LIPG, DDOST, ECT2, DCLRE1A, SACK1B, BZW1, BATF2, KIAA0930, RRP7A, CDCA5, DPYD, SPTY2D1, ZDHHC8, RAD54L, LIMS1, ATP5PB, KIF22, LAMTOR3, DCK, PHF23, RAB14, UBQLN1, RRN3, NUP43, UHRF1, TUBG1, ACVR1B, MASTL, HDAC1, TRIM21, ORC3, RECQL4, CHMP7, AFG3L2, TTLL4, EXOSC10, MAGEA4, EIF2B1, AP1AR, TOR1B, SGPP2, C11orf58, TRIM37, ZRANB2, CCT8, LGR4, CTSL, TTC19, CEP20, SRSF10, NCAPD2, HINT3, CNNM3, CTCF, CSNK2A2, CD276, KIF18B, OIP5, EIF4G1, LLGL1, AP2B1, CS, BTAF1, CBX2, GANAB, NUP54, SET, UBE4A, DDX21, NOC2L, TNPO2, SP2, NDUFS1, MRPS2, SUPT7L, TASOR2, THRAP3, MTDH, SETD1A, C1QBP, SULF2, LRRC47, ACTMAP, UBE2N, LEPROTL1, OTUD4, UBE2D3, SLC25A22, TUBA3C, RBM10, UBFD1, RAB35, MEX3C, DHX15, CIAO1, XPOT, ADI1, MCM4, IQCB1, CENPM, LARP4, PFKM, RPRD1A, CDK1, MDH1, NEDD1, RPF2, MRTO4, CSNK1E, TTK, MAPK1, PREB, PTGES3, TIMELESS, NUP37, TRAFD1, NRDC, NCAPH, PTPN11, BCCIP, SUPT5H, ATAD1, WDR76, LEO1, SUPT16H, GAR1, UBE2O, HOXC9, SRSF3, ATF1, MCUB, SELENOF, CKAP2, SRPK1, COX15, ANLN, RAD23B, PRXL2B, ATP5F1B, FAF2, SMG1, PKN3, NT5C2, PARP1, GMFB, ERF, HPF1, BFAR, SKA3, PTK2, NMT1, MAN1B1, TAF2, CAPRIN1, CHD4, EEF1A1, NUP160, CDK16, KDM6A, PPP1R8, AGRN, ADAM17, YRDC, PGK1, SCARB2, DDX23, GTPBP1, JOSD1, PACSIN3, SDHD, USP24, MRPL16, LPCAT1, CASP3, NIP7, NEMP1, MBOAT1, WDR5, OAS3, ERLIN1, NUF2, PROCR, RMI1, PPTC7, SNX2, HNRNPU, ARFIP2, EIF2AK2, MORC2, KAT2A, NUP88, HSPA4, SLC39A10, ODC1, IGF2BP2, CUL4A, PSAT1, UBAP2L, DDX18, SMARCC1, ME2, PSMC6, PYGO2, PPP6C, AZIN1, C17orf58, GTF3C4, TMX2, GOT2, THUMPD3, TMEM106C, ATAD3A, DDT, CHCHD4, CHD1L, TNPO3, SETD2, ABCB7, MOV10, LAP3, METAP1, IGF2BP1, ANKRD13B, TBK1, DCAF7, C1orf174, LRPPRC, PBK, SMARCD1, NLRC5, PITPNB, AGO2, HNRNPUL1, ENOPH1, ZFAND1, MRPL45, KNL1, PPIL1, PRDX6, PRMT6, MCM6, NUP188, CADM4, CKS1B, ARHGAP17, CFAP97, SSR1, ZC3H15, DESI2, VPS26A, NSUN5, ICAM1, HACD3, KANSL2, MRPS9, BRD7, TRIM14, PKM, RIC8A, RNF185, P4HA1, ATF4, ABCB10, PHF10, RBM8A, MAGEB2, SS18, CCNB1, DLGAP5, RPE, FBXO5, NOB1, RPF1, GLOD4, RCC1, CCNA2, ATXN10, MRPL19, CUL1, ADAMDEC1, THAP4, LMAN2L, GLO1, YWHAQ, ELAC2, XPNPEP1, C6orf62, INTS5, DNAJA3, RTN4RL2, MOB1A, CSNK1A1, HNRNPM, YES1, PAFAH1B2, ORC5, RNF26, MZT1, MMS19, NUP98, ACP1, RABGGTB, TPR, EEIG2, CACYBP, PLEKHG5, H3-3B, DCAKD, CEBPZ, RPA1, VRK1, SCAF8, ST13, TMX1, KRIT1, SMPD2, HOXB6, ARHGAP21, HNRNPA1, NUDT9, ATP6V1A, UBXN2B, TFRC, NADK, PDHB, RNMT, PNRC2, PODXL, FASN, CCDC97, DNPEP, LMNB2, G3BP1, GEMIN4, NAGA, NAB2, PHRF1, RBM14, MAPK14, PNPO, FRAS1, CORO1C, TSR1, VSTM2B, CNOT9, TUBA1B, PKN2, DFFA, PRICKLE3, PARP9, TIMM50, MTMR2, GLB1L2, DHX16, ALKBH2, PATL1, RBM15B, POLDIP3, TFDP1, BAZ2A, HSPA13, F12, SMG5, LTV1, RANBP1, SF3A1, APPL1, CTH, SDAD1, NLRP2, DDX3X, MACROH2A2, PPP4R2, EXO1, GAGE2A, PSMD13, ZDHHC6, C5orf15, MCM3AP, TDP2, PODXL2, ULBP3, CDT1, C8orf33, VRK2, PTBP1, TCTN3, CPSF6, STARD7, TCF20, CHML, EPRS1, TWNK, NSD2, MYC, XRCC6, ANP32A, IMMT, GATAD2A, RBM12, MFN2, PSMC2, ATG2A, DLST, CCT2, NXPH4, CPOX, NUP58, PGM3, CHTOP, UBXN4, UBE2E1, CHID1, MFN1, DNMT3B, OPTN, UBQLN4, MRPS7, PSMD8, SSB, CCT7, PSMC4, UTP11, BAZ1B, NCKIPSD, PRPF4, HOXA9, AGPS, MTFR1, EZHIP, ZWILCH, ISG20L2, BCOR, SNAPC3, TRAP1, TOPBP1, ARL6IP6, SAPCD2, PWP1, EIF4A2, BCL9, RFC2, TMED2, MGME1, PUS7, MED14, DNAJC7, PM20D2, MAN2A2, PRP4K, DTL, NCAPG2, UNG, DRG1, CCNY, TUBB4B, USP28, USP22, DEK, TMED10, MRPS18B, UBE3C, HMMR, RPL7L1, PDZD8, CLCN3, FCGR3A, MTMR4, ACIN1, DSCC1, ARL5B, HOXC10, ZBED4, ATP5F1A, SSRP1, GTF2B, ETF1, BUB1, NUCLEOLIN, RNF114, MYBBP1A, KPNA4, UTP4, KARS1, TAP1, EIF4G2, MCM5, SRP9, CDC42, PTPRU, CSTF2, LSM14A, KPNB1, NFIL3, PRMT5, KIF18A, CXADR, MOGS, WDFY1, AASDHPPT, FAR1, COQ5, HMGN4, INPP5E, SNW1, KIFC1, VPS50, NCAPH2, USP5, CDC23, SAP130, RNF41, PPP2R1B, GPN1, FBXO6, EHMT2, ECPAS, ARL6IP1, ADH5, SKP2, INTS10, MTA1, CNOT8, COPG2
